Paper: PMC11188513
Source: Rummagene, which extracts columns of genes from supplementary tables. Genes are given as human symbols even where the study used another organism, and not in the table's order.

Column: 12935_2024_3351_MOESM4_ESM.pdf-1-Genes
Genes (18): ACTB CD274 CD80 GALNT9 IFNG IL10 IL12A IL13 IL15 IL1A IL1B IL2 IL23A IL4 IL6 IL7 TGFB1 TNF

Column: 12935_2024_3351_MOESM5_ESM.pdf-0-Gene_symbol
Genes (35): ACSL4 AKR1B10 CAPG CCL20 CCNB1 CD24 CD34 CDC20 CDKN2A CDKN3 CXCL10 GPC3 LCN2 LYZ MDK MUC13 OR2I1 PDZK1IP1 PIGY PLVAP PTTG1 RRM2 SFN SPINK1 SPP1 STMN1 THY1 TOP2A TROAP TSPAN8 UBD UBE2C UBE2T VWF ZWINT

Column: 12935_2024_3351_MOESM5_ESM.pdf-1-EEF1A2
Genes (33): ACSM1 APOC2 BIRC5 BLVRA CCNB2 CDK1 CENPF CENPM COL4A1 E2F1 EPS8L3 ERICH5 FABP5 GBA1 GMNN HFE HKDC1 HMGA1 IFI27 LGALS4 MCM2 MCM5 MMP11 NQO1 NUDT1 PRC1 RBP7 RNASEH2A ROBO1 SPC24 TK1 TM4SF4 TMEM150B

Column: 12935_2024_3351_MOESM5_ESM.pdf-2-KIFC1
Genes (35): AKR1C3 ANXA2 AURKA AURKB BOLA2B CAP2 CD74 CDCA3 CDCA5 CENPW COL4A2 CPVL CYP7A1 DBNDD1 ESM1 HLA-A HLA-DQB1 HLA-DRA HSPB1 KPNA2 LAMC1 LAPTM4B LGALS3 MYBL2 PCLAF PKMYT1 RECQL4 RGCC RGS5 S100A10 THBS4 TMSB10 TPX2 TYMS UBE2S

Column: 12935_2024_3351_MOESM5_ESM.pdf-3-NEK2
Genes (39): ASPM CCT3 CDKN2C CDT1 COA6 COL15A1 COXFA4L2 CRIP1 DTNA ELOVL2 ENPP2 ETV4 FEN1 FOXM1 GOLM1 HRCT1 LMNA MCM6 NELFE NUSAP1 PABPC1 PAFAH1B3 PDGFA PEA15 PEG10 SLC51B SMYD3 SNRPB SNRPE SPARCL1 SPATC1L SQLE SULT1C2 TCF19 TMEM106C TMEM98 TP53I3 TREM2 UQCC5

Column: 12935_2024_3351_MOESM5_ESM.pdf-4-NEU1
Genes (41): ASF1B BAX BOLA2 C12orf75 CDH13 CKS2 CLIC1 CPQ CTSA CYSTM1 DPP4 GLMP HLA-DPB1 JPT1 KIF20A KRT23 KRTCAP2 MAD2L1 MCAM MCM3 MCM4 MKI67 NCAPG NDC80 NME1 NSMCE2 NTPCR PCNA PKN1 RACGAP1 RAMP1 RPL8 SCAMP3 SEZ6L2 SPARC TAGLN2 TMEM45B TUBA1B UGT1A6 VIL1 VPS72

Column: 12935_2024_3351_MOESM5_ESM.pdf-5-LAGE3
Genes (36): ATOX1 CCDC34 CDC45 CENPU CKLF CNIH4 COMMD4 COX4I2 ENAH EPHX1 GPNMB GRN HDAC11 HLA-DQA1 HLA-F ITGA6 MAN2B1 MND1 NAXE NCAPH NUF2 PIGC PIGU PSMD4 PYCARD RPL30 RRS1 SF3B4 SORT1 SQSTM1 SSR2 STXBP6 TKT TMCO1 TNFRSF4 UQCC2

Column: 12935_2024_3351_MOESM5_ESM.pdf-6-IQGAP3
Genes (39): BOP1 BSG CCL15 CLN3 CPE CXCL9 GBP2 GNAZ H2AC19 H2AZ1 HLA-DMA HMMR ILF2 ITIH2 LGALS3BP MELK MRPL24 NR2C2AP OLFML2B PECAM1 PTP4A3 RGS10 RMI2 RNASE1 RPL36A SACK1D SCAMP5 SCNM1 SLC44A3 SNRPC SNX8 SOX9 SUMO2 TLCD1 TNFRSF12A TOMM20 UFC1 UGT2B11 VAT1

Column: 12935_2024_3351_MOESM5_ESM.pdf-7-APOA2
Genes (37): ABHD12 ARPC5 BCAP31 CDCA8 CKS1B DARS2 DTL G6PD GM2A GPAA1 H2BC12 H3-3A HLA-B HLA-DPA1 HMGB2 HSP90AB1 IFI27L1 ITPKA JCAD LEF1 LTB MAGED2 MYL6B NPM1 NT5DC2 PBK PFDN6 PODXL POLR2K PSMB9 RELB ROMO1 RPL41 SNCG TM4SF1 TMED3 TXN

Column: 12935_2024_3351_MOESM5_ESM.pdf-8-RAB11FIP4
Genes (42): ANKRD29 ANLN APOBEC3B ATAD2 ATP6V1F CCNA2 CENPA CKAP4 COX6B1 DBP DYNLRB1 EIF3E GDF15 KIF2C LMNB1 LYPD1 MRPS21 MRPS23 MTX1 NOTCH3 NPM3 PBXIP1 PHLDA2 PIGT PKM PLA2G4C PLK1 PRIM1 PRPF6 RFC4 RHNO1 RHOC RNF157 SERF1B SNRPD1 SNRPD2 SRXN1 TACC3 TMEM9 TRIM31 UCK2 ZNF28

Column: 12935_2024_3351_MOESM5_ESM.pdf-9-SAC3D1
Genes (38): ATP5MC1 ATP6AP1 CACYBP CADM1 CDC25C CTHRC1 CUTA EHMT2 FAT1 FDPS H2AX HIGD1B HLA-DMB IFI30 KIF4A LOXL4 LSM2 MEA1 MMP14 NENF NHSL3 PAQR4 RAMP2 RBM34 RPL38 RPN2 S100A13 SACK1H SELENOM SLC41A3 SLC50A1 SPC25 TOMM6 TPM3 TUBG1 UQCRB VAMP5 ZNF706

Column: 12935_2024_3351_MOESM5_ESM.pdf-10-TESC
Genes (40): AATF ALYREF ARL2 ATP1A1 ATP1B1 BOLA3 CLDN15 COXFA4L3 DRAP1 EPRS1 EXOSC4 FANCI FLVCR1 FLYWCH2 GMPS H1-2 H2AJ HJURP IFI6 MARCKS MAZ MCM7 NDUFB9 NHP2 NME2 NRM PDZD11 PLP2 PPDPF PRAP1 PRCC PSPH PXMP4 RPL37 RPL39L RPS21 SLC9D1 TUBA1C UQCRH YWHAZ

Column: 12935_2024_3351_MOESM5_ESM.pdf-11-UXS1
Genes (43): ANAPC11 AP1S1 ARPC1B ATRN BCAM CDC6 CENPH CHAF1A COL1A1 CTSS DAPK2 DTYMK EIF3H EMC3 EXO1 FBL FLAD1 GABRD IL32 IRAK1 LAMA3 MANEAL MSH2 NFKBIE NUP37 PLOD3 PPIA PSMB4 PSMG3 RAN RBIS RFX5 RPL7 RPLP2 RPS20 RRM1 SAE1 SDC2 TOMM7 TRMT112 TRNP1 VARS1 XRCC1

Column: 12935_2024_3351_MOESM5_ESM.pdf-12-AL158801_1
Genes (43): ANXA13 AP1M2 BRMS1 CCDC107 CD63 CKB COMMD5 DCAF13 DIPK2B DUSP9 DYNLL1 ECT2 ELOC ENTREP3 FAM222A GLA H2BC12L HEXB HNRNPA1 IFI27L2 IL3RA LRRC1 MESP1 MPC2 MRPL9 NDUFS6 OIP5 P4HA2 PDGFB PYGB RPLP1 RPS4X SHISA4 SLC52A2 SMIM11 SUB1 TATDN1 TM7SF2 TRAPPC2B TXNRD1 UHRF1 VPS28 XTBD1

Column: 12935_2024_3351_MOESM5_ESM.pdf-13-STC1
Genes (40): ADAM15 ASPH ATP5MF BUB1 CD163L1 CDK5 COP1 COX6C COX7C CTSC ENSA FOXRED2 GSTA4 HSPA4 HSPG2 ITGB1BP1 LAMA4 LMCD1 LSM8 NAA20 NCOR2 NME1-NME2 OLA1 OLFM2 ORMDL2 POLD1 POLR1H PPT1 PRIM2 RAMACL RFXANK RPS18 SEMA3F SOWAHA ST14 STK39 TMEM50A TTC39A UBE2Q1 VIM

Column: 12935_2024_3351_MOESM5_ESM.pdf-14-UCP2
Genes (43): ACLY AP3B1 APOLD1 ATP1B3 ATP5MF-PTCD1 ATP5MG BYSL CALR CBR1 CD2BP2 CPD CRYBG2 DAP3 EFNA4 EIF3K EXOSC5 FAM50A FTH1 GINS2 H2AZ2 HACD3 LGALS9 LYPLAL1 NDUFA1 NES NMB NOL7 PFDN2 PFDN4 PHF19 PYCR1 RBM8A RPL32 RPP21 SCD SHARPIN SLC38A6 SLC39A1 SPSB2 TMEM101 TMEM147 ZIC2 ZNF687

Column: 12935_2024_3351_MOESM5_ESM.pdf-15-S100A6
Genes (37): ACBD6 ADCK2 AKR1C2 APLN BEX3 CCT5 CCT6A CDK4 CFL1 COL1A2 ECSCR EIF3D FAM111B FBLN7 FBXO32 GET3 GGH GPANK1 HLA-DRB1 HOMER3 HTATIP2 LIG1 MPZL1 MRPL13 PIR POLA2 RALY RBM42 RNASET2 SERPIND1 SERPINI1 SLC39A3 SOX4 TDRKH TPGS2 TWF2 UFD1

Column: 12935_2024_3351_MOESM5_ESM.pdf-16-TMEM38B
Genes (41): B9D1 BTG3 C1orf198 C8orf33 CCHCR1 CENPN CLDN7 COPA DBN1 EIF6 FABP4 FAM3B FANCD2 FHIT FKBP11 GGTA1 GJA5 H1-0 KNSTRN LMAN2 LOXL2 MAF1 MAPK3 MRPL17 NABP2 NDUFA13 NOMO2 NPC2 PARVB PUF60 SLC39A7 SMARCE1 SRD5A3 TEDC2 TIMM9 TP53BP2 TUBB VIRMA WASHC5 WDR76 ZNF544

Column: 12935_2024_3351_MOESM5_ESM.pdf-17-RPL27A
Genes (42): ATP6V1E1 C19orf53 CBX1 CCDC167 CCDC80 CCDC86 CHEK1 COX7B CYB5R1 DNASE2 GPATCH4 H4C14 IFI35 IMPDH2 ISG15 ITGB3BP ITGB4 LAMTOR4 LYRM4 MRPL55 NCSTN NDUFC2 PARP1 PET100 PMF1 PSENEN RAD21 RAD51C RNF181 RNF187 RPL27 RPS27 RRAGD RTN2 SERPINB1 SERPINH1 STT3A TARBP1 TBC1D7 THOC3 TUBA1A UGGT1

Column: 12935_2024_3351_MOESM5_ESM.pdf-18-RPS14
Genes (44): ATP5F1E B3GNT5 BCL2L12 C17orf58 CAPNS1 CHLSN COPS9 CSE1L CSNK2B DCTPP1 DSN1 EHD4 FOLR2 GINS1 GTF2A2 HAX1 HMGN4 IGBP1 LAMTOR2 MACROH2A1 MRPS16 NECAB3 PPIH PPM1G PPP2R1A PSMD10 RASSF3 RPL19 RPL35A RPL39 RPS10 RPS7 RTP4 SCARA3 SNU13 SPNS1 STIP1 TALDO1 TMEM14B TMEM14C TTC9 TZMP1 UBL7 VRK1

Column: 12935_2024_3351_MOESM5_ESM.pdf-19-SMYD2
Genes (41): AKR1C1 ALG8 ANO10 ATP5MC2 ATP5PD BACC1 BLOC1S1 BOLA1 BUB1B C1orf54 C8orf76 CYRIB CYTH2 DDX41 DLGAP5 DNAJB11 EIF2D GOLPH3L GSN HLA-DQA2 HM13 KIFAP3 LSM4 MAB21L4 MAPRE1 MCRIP1 MTHFD1L NACA NDUFA7 PPIB PSMB3 PTK2 RABIF RPL14 SKA1 SLC35B2 SRC TFPT TGM3 TRAPPC2L ZMAT5

Column: 12935_2024_3351_MOESM5_ESM.pdf-20-GLUL
Genes (39): ADISSP ANXA11 ARPC1A ATP6V1C1 B3GNT3 C6orf47 CASK CCT4 CD3D DDAH2 DLL4 DPY30 F5 GGCT GNPAT HAUS4 HCST HEXA HLA-C INAVA KNL1 LTAP1 MMP9 MRPL14 PDCL3 PLXND1 POLR2G RAD51 RAP2A RUVBL2 SLC12A5 SPAG4 SRP14 TAP2 TAX1BP1 TOMM40 UBE2Q2 UBL5 ZP3

Column: 12935_2024_3351_MOESM5_ESM.pdf-21-C19orf48
Genes (41): ACP5 AFP ALDOA CAPN2 CD248 CDKN2B CEP131 CHCHD3 CHMP2A CKAP2 CMSS1 COPG2 EEF1D EIF3CL EMC2 EMCN FAU HLA-DRB5 HNRNPA1L3 IGF2BP2 LASP1 MGP NOMO1 NREP NSUN5 PHB1 PHLDA3 PRKDC PRMT2IP PSMD14 PSME1 PYCR2 RPL28 RPL36 SLC61A1 SNF8 SNRPB2 SPA17 SPATS2 TGFBI TSTD1

Column: 12935_2024_3351_MOESM5_ESM.pdf-22-JMJD4
Genes (42): ADM2 AKIP1 ALDH3A1 BANF1 BUD31 CNPY2 COPS6 COX20 DNPH1 DPM3 DYNC1H1 FAM20B FKBP1A GJA1 GNS HMGN2 ICAM2 IK KDELR3 METTL13 METTL27 MYL12B NDRG3 NEDD4L NTAQ1 NUTF2 OPTN PA2G4 PIK3R2 POLR3C PSMC4 RBM3 RPL24 RPS11 RPSA SUCO TBCB TMEM132A TMEM258 TRIM16 UBE2M ZNF775

Column: 12935_2024_3351_MOESM5_ESM.pdf-23-PRDX5
Genes (42): ACTN4 AIDA ALG3 ALMS1 CAV1 CBX8 CLEC14A CRNKL1 EFTUD2 EIF3M GPSM1 GTF2IRD1 HIGD2A HTATSF1 LCMT1 LRPAP1 LY96 MAP1S MIF4GD NAP1L1 OSGIN1 P3H4 PAPSS1 PLAU PSMB5 RPL23 RPL26L1 RPL29 S100A4 SLAMF8 SLC35F6 SMO SSR3 STYXL1 SUPT4H1 TAP1 TAX1BP3 TBC1D16 TM4SF5 TMEM14A TRAF2 UTP14A

Column: 12935_2024_3351_MOESM5_ESM.pdf-24-SUSD4
Genes (40): ALG1 ARPC3 BRIX1 BUD23 BZW2 CCT7 CD151 CETN2 CLTA CSTF2 DAD1 DAXX ELOB ELOVL1 HDGFL2 HNRNPA3 NCAPH2 NDUFA2 PDIA3 PIK3IP1 PMVK POC1A PSMA6 RAC3 RPLP0 RPS16 SAMD1 SH3BGRL3 SKA2 SLC43A2 SMARCA4 SMIM29 SND1 STAT1 TBCE TNFRSF21 TRIM28 TSPAN4 ZCRB1 ZNF585A

Column: 12935_2024_3351_MOESM5_ESM.pdf-25-METTL5
Genes (40): ADSL ANKRD39 APOE ARSL C6orf89 CANT1 CD36 CENPL CGREF1 COX7A2 COX8A CTNNBL1 CUEDC1 DDOST DRG1 HMGN1 INHBB IRF6 MAGOHB MRPS17 MYL6 NDUFS4 OLFML2A OST4 PDGFRB PPP1R11 PSEN2 PSME2 RAC1 RAD51AP1 RPS23 SNRPD3 SPCS1 SPTSSA SRP9 TOMM22 TRIP13 TSPAN15 UBALD2 UQCC6

Column: 12935_2024_3351_MOESM5_ESM.pdf-26-MKKS
Genes (40): AGPAT1 ALDH1A1 ATP6V0E1 ATRAID BBLN BICDL1 BPNT1 BROX CCNE1 CHCHD6 COX6A1 CTSH DBNDD2 DCDC2 DHRS7 DPCD FXYD5 GLB1 HGH1 KCTD17 MANBAL NSL1 PARPBP PDE6D PEX11B PSMD2 PTGES3 RPL22L1 RPL6 RPN1 RPS19 RUVBL1 S100A11 S100P SEC61G SHC1 SLC6A8 SOX12 YIF1B YIPF3

Column: 12935_2024_3351_MOESM5_ESM.pdf-27-SCPEP1
Genes (40): AGBL5 ARV1 CANX CCDC28B CRTAP CYC1 DERL1 EMC4 FKBPL IGSF8 KIF23 MRPL47 NCAPG2 NDUFAF2 NDUFAF8 NOPCHAP1 NSA2 NSMCE1 NUDT2 PLOD1 PRR11 PTMA PYGO2 RACK1 RIPK2 RTL8A SLC25A39 SLC25A6 SMS SPON2 SSR1 TATDN3 TCEAL9 TEX264 TMEM183A TMEM209 TPPP3 TRAIP TXNDC12 ZCCHC10

Column: 12935_2024_3351_MOESM5_ESM.pdf-28-DEPTOR
Genes (43): ACP6 ARF1 ATP6V1D ATP6V1H BAG6 BCAS4 BEX2 BPGM C1orf35 CENPK DHFR EEF1G FBLN1 FTL FUCA2 GGPS1 IFT52 IMMP2L LSM7 MAP2 MIS18A NDUFA8 NDUFB6 NUDCD2 PDAP1 POLR2J2 POLR2L PSMB10 PSMC3 RTRAF SAMM50 SKA3 SNX15 SOX18 SYNGR1 TBCC TIMM10 TIMM17B TMEM164 TSNAX UBE2A VBP1 YBEY

Column: 12935_2024_3351_MOESM5_ESM.pdf-29-RPP40
Genes (40): ADIPOR1 AIMP2 APIP ARF3 ARHGEF39 BTF3 CAPRIN1 CCL18 COPZ1 CORO1B COXFA4 CSTB CTSD DPP3 EFCAB11 ENY2 FASN FIBP FKBP9 GEMIN6 HCFC1R1 HELLS IFT25 LAPTM5 MAGED1 NDUFS8 NUDT14 PRKCSH RAB4A RAMAC RPL23A RPS13 RPS6 RRP15 RUSC1 SEC11C TAF9 TMED9 TPR UGT1A10
